Paper: PMC12635067
Source: Rummagene, which extracts columns of genes from supplementary tables. Genes are given as human symbols even where the study used another organism, and not in the table's order.

Column: 42003_2025_8805_MOESM3_ESM.xlsx-24-Unnamed_26
Genes (6): EDN1, FBXO47, LRRK2, NOTCH2NLB, RELN, RFC1
